Gene lists read by software from the paper's tables and supplementary files (Rummagene). Names were converted to human gene symbols, whatever the organism studied; row order is not kept.

Genes (10): AKT1, EGFR, ERBB2, HRAS, IGF1, IGF1R, KDR, MAPK1, MAPK10, MAPK14
Column: fcvm-09-1071533.nxml--Unnamed_0
Caption: MAPK14/P38 (PDB ID:5ETI) were selected as the hub targets (Figure 8). As shown in **Table 3**  The docking information of hub targets with MLIFMAPK10EGFRERBB2IGF1IGF1RKDRAKT1HRASMAPK1MAPK14

Genes (369): ABL1, ABO, ACADM, ACE, ACE2, ACHE, ACP3, ADAM17, ADH1B, ADH1C, ADH5, ADK, ADORA2A, ADORA3, ADRB1, ADRB2, ADRB3, AHCY, AKR1B1, AKR1C3, AKT1, ALAD, ALB, ALDH2, ALDOA, AMD1, AMY1A, AMY1B, AMY1C, AMY2A, ANG, APCS, APP, APRT, AR, ARF1, ARG1, ARG2, ARHGAP1, ARSA, ATOX1, AURKA, AVPR1A, AVPR1B, AVPR2, AZGP1, B3GAT1, BACE1, BAG1, BCHE, BHMT, BIRC7, BLVRB, BMP7, BST1, C1R, C1S, C8G, CA1, CA12, CA2, CA4, CA9, CANT1, CASP3, CASP7, CASR, CAT, CBR1, CCL5, CCNA2, CCNT1, CCR3, CD1A, CDA, CDK2, CDK5R1, CDK6, CES1, CFD, CHEK1, CHIT1, CHRM1, CLIC1, CLK1, CLPP, CPB1, CRAT, CSK, CSNK1G2, CSNK2A1, CSNK2A2, CTNNA1, CTSA, CTSB, CTSD, CTSF, CTSG, CTSK, CTSS, CTSV, CYP2C9, DAPK1, DCK, DDOST, DDX6, DHFR, DHODH, DLG4, DNMT1, DNMT3B, DOT1L, DPP4, DTYMK, DUT, EDNRA, EEA1, EGFR, EGLN1, EGLN2, ELANE, ENPEP, EPHA2, EPHB4, EPHX2, ERAP1, ERAP2, ERBB2, ESR1, ESR2, ESRRG, EZH2, F10, F2, F7, FABP3, FABP4, FABP5, FABP6, FAP, FCAR, FGFR1, FHIT, FKBP1A, FNTA, FNTB, FOLH1, FYN, GALE, GALK1, GART, GATM, GBA1, GNPDA1, GP1BA, GPI, GPR142, GPR34, GRIK1, GRIK2, GRIK3, GSK3B, GSR, GSS, GSTA1, GSTA3, GSTK1, GSTM1, GSTO1, GSTP1, GSTT2B, GSTZ1, HAGH, HCAR2, HCK, HDAC8, HEXB, HINT1, HK1, HK2, HLA-A, HLA-DRB3, HMGCR, HPN, HRAS, HRH1, HSD11B1, HSD17B1, HSD17B11, HSP90AA1, HSPA1A, HSPA1B, HSPA8, ICAM2, IDE, IGF1, IGF1R, IKBKB, IL2, IMPA1, IMPDH1, IMPDH2, INSR, ISG20, ITGA2, ITGA2B, ITGA3, ITGA4, ITGA5, ITGAL, ITGAV, ITGB1, ITGB3, ITGB7, ITK, JAK2, JAK3, KCNH2, KDR, KIF11, KIT, KYAT1, LCK, LCN2, LDHB, LGALS2, LGALS3, LGALS7, LGALS7B, LNPEP, LPA, LYZ, MAN1B1, MAOB, MAPK1, MAPK10, MAPK14, MAPKAPK2, ME2, MET, MIF, MME, MMP1, MMP12, MMP13, MMP16, MMP3, MMP7, MMP8, MMP9, MTAP, MTHFD1, NCS1, NEU2, NMNAT1, NMNAT3, NOS2, NOS3, NPC1L1, NPPA, NPR3, NQO1, NQO2, NR3C2, NUDT9, OTC, OXTR, PADI4, PAH, PAK6, PAPSS1, PARP1, PCK1, PDE3B, PDE4B, PDE4D, PDE5A, PDHB, PDPK1, PGF, PGR, PIK3CA, PIK3CG, PIM1, PKLR, PLA2G10, PLA2G2A, PLAU, PLEKHA4, PLG, PLK1, PNMT, PNP, PNPO, PPARA, PPARG, PPCDC, PPIA, PPP1CC, PPP2CA, PPP5C, PRDX2, PRKACA, PSPH, PTGDR, PTGDR2, PTGER1, PTGER2, PTGER3, PTGFR, PTK2, PTPN1, PYGL, QPCT, RAB11A, RAB5A, RAC2, RBP4, REG1A, REN, RHEB, RHOA, RNASE3, RNASE4, RTN4R, SDS, SELP, SERPINA1, SETD7, SHBG, SHMT1, SIRT1, SIRT3, SLC10A2, SLC5A1, SLC6A1, SLC6A4, SLC6A9, SNRPA, SOD2, SORD, SRC, SRM, ST14, STAT1, SULT2A1, SYK, TGFBR1, TGFBR2, TGM2, TGM3, THRA, THRB, TK1, TNK2, TOP2A, TPH1, TPI1, TPSB2, TREM1, TTR, TYMP, TYMS, TYRO3, UCK2, UNG, XIAP, YARS1, ZAP70
Column: Table_1.XLSX-Sheet0-Gene_Names
Caption: and PharmMapper databases, and 370 action objectives in total were found after de-duplication screening (**Supplementary Table 1**)  Click here for additional data file

Paper: PMC9715769
